Paper: PMC5191883
Source: Rummagene, which extracts columns of genes from supplementary tables. Genes are given as human symbols even where the study used another organism, and not in the table's order.

Column: aging-08-3009.nxml--Gene_symbol
Caption: The livers from five broiler chickens in each group were taken at **1**  A list of primers of the apoptotic genes in qRT-PCR analysisBcl-2BaxBcl-xLBakMcl-1caspase-9caspase-3PARPFasFasLCaspase-8GRP78GRP94Eif2aATF4IRE1XBP1ATF6β-actin
Genes (10): ATF4, ATF6, BCL2, CASP3, CASP9, ERN1, HSP90B1, HSPA5, MCL1, XBP1
